Source: Rummagene, which extracts columns of genes from supplementary tables. Genes are given as human symbols even where the study used another organism, and not in the table's order.

Genes (29): GPR45, NMU, LRRC17, SH2D2A, HSD11B1, S100A8, RASGRP3, YBX3, PVALB, FAAH, KLK6, TNFRSF1B, WWTR1, S100A9, USH1C, DEPP1, MAG, CHI3L1, SPRR1A, ZNF345, CD163, CD86, NID1, VGLL1, SERPINA3, IGFBP2, CCNE2, FZD9, ARHGEF5
Column: Table1.xlsx-Sheet1-id

Genes (81): FNDC4, POLD4, CD163, EEF1AKMT1, MAG, CLDN6, DNAAF1, NAPRT, SIRT4, SLC22A9, KLHDC8B, WWTR1, HLA-DQB1, PRPH, LRRC75A, LMAN2L, PVALB, CLDN9, PLPP2, LSP1, GPSM3, PLCD1, VGLL1, RGS22, ARHGAP6, CA14, CHRNA2, S100A9, TGFBI, TMEM176A, PMFBP1, TMPRSS5, CCL4, UBE2NL, SH2D2A, SQOR, C1orf162, NID1, CRTC2, S100A8, HRH1, WIZ, KLK6, CD14, CHI3L1, P2RY8, TNFRSF1B, SLC25A43, SERPINA3, ZNF345, HBD, CNN1, GPR45, KRT72, SPRR1A, GMPR, FAAH, DLL4, KCTD21, DEPP1, PLA1A, IGFBP2, S100A11, WAS, CCDC57, MT4, USH1C, KRTAP5-2, S1PR5, ALPL, IFT140, S100A12, SYK, MSI1, CHAF1A, HES6, SP5, NMU, ARHGEF5, EPS8L2, SAXO2
Column: Table2.xlsx-Sheet1-Name

Genes (204): RGS1, C1R, SH2D2A, ZFP36, TIMP1, MASP1, SLC17A3, OSMR, ITGB4, LAMC2, ITPA, GLRA2, S100A9, DEPP1, SERPINA1, TNFRSF1B, FCER1G, SERPINB1, CNTN5, IFITM1, CP, ECM2, H2BC5, HSD11B2, ENO3, HLA-DRB4, HGF, PLPP2, LAPTM5, EIF5A, DDIT4, ODF2, LTB4R, GMFG, MCM5, KCNB2, PGAM2, PSPH, HSPB1, TRADD, GBP1, SMAP1, MT1E, CD1C, GAS2, PRTN3, HMOX1, TGM2, CBARP, KCNK2, CUBN, PKP2, IFNG, S100A12, MYH3, MMP9, ABCB6, FCGBP, RALGDS, PSMB8, BLK, DOT1L, OPLAH, SPTLC2, FRZB, AZGP1, ITPKB, TNFSF4, CLEC2B, MYRF, PTPRC, IRF7, CRYAB, LST1, MAP4K2, H1-4, NFKBIA, IFITM2, IFNW1, CTSS, PACRG, ARPC1B, LAMB1, S100A11, HCLS1, LCP1, BCL2A1, RAC2, PTK6, BIN1, CGREF1, CEL, MST1R, ANGPT2, WWTR1, WFDC8, CSF1R, CLIC1, ACKR1, CDH15, RNASE6, SLA, KRT14, CDT1, ABTB2, GPR65, CAPN6, KRT75, SRGN, CSF3R, DFFB, SPP1, BFSP2, PDK2, ZNRF4, HMGCS1, SLC1A5, GUCA1B, BEST1, NUPR1, AQP1, NTNG1, NUP42, PDPN, HLA-DRA, IFITM3, PENK, IL4R, SLC25A26, GATA6, KIF11, SLAMF1, H1-2, MYF5, FAM149A, PMP2, TRIM21, MSX2, RAB13, MAFF, BUB1B, ITGB2, C1QB, TLR2, S100A8, SLC26A2, CACNA2D1, CDKN1A, CDKN1C, CEBPD, DNAH17, CD74, SERPINA3, SPRR1B, OPRM1, MT1H, STON1, FCGR2A, MT1X, BTK, BMP10, SYK, IRF1, TULP2, NMU, SIPA1, YBX3, VSIG4, TAGLN2, CCL2, ADORA3, YJU2, IL13RA2, ACVRL1, CDH19, HCRTR2, SELE, RFX4, TMED1, TMEM8B, CD163, CMKLR2, SMG6, FYB1, EFNA1, PLP2, ALOX15, MT2A, HOXB3, PRKD3, EVI2B, CHI3L1, KLRC3, CD14, ALOX5AP, TERT, FKBP5, LRRC32, PLEK, PCDHGB7, TYROBP, HK2, RBP4, PPFIBP2
Column: Table3.xlsx-Sheet1-id

Genes (50): ZNF674, NTF3, PINLYP, KLF1, CPA3, FKBP5, LMAN1, CYP2B6, LEP, SELL, VGLL1, FGA, VRK2, BMP3, GAMT, CCDC106, MKRN3, SNTB1, PHOX2B, APOL1, TCHH, CXCL6, NCF2, MAP3K8, DNALI1, PROP1, SLC5A4, CHAD, COCH, KRT32, NFKB1, FXN, NKX2-8, CLTCL1, CLEC4M, DBF4, NRP1, CRYGC, MTG1, EIF1AY, GFER, MSH4, ITGB7, HIC1, CILP, MAGEA1, CD70, KCNA4, CD48, NEDD4
Column: Table4.xlsx-Sheet1-id

Paper: PMC12443780
